Paper: PMC12802269
Gene lists read by software from the paper's tables and supplementary files (Rummagene). Names were converted to human gene symbols, whatever the organism studied; row order is not kept.

Column: 12967_2025_Article_7549.nxml-Table_2-Zinc_finger_protein
Genes (32): ZFP64, ZNF250, ZEB1, PRDM1, ZNF318, CTCF, EGR4, ZNF689, KLF2, ZHX2, ZEB2, GLI1, IKZF1, ZBTB20, ZFP36L1, ZNF652, GLI2, BCL6, ZNF93, ZNF683, BACH2, ZFP91, BCL11B, ZBTB17, ZNF451, EGR2, ZNF207, KLF4, SCML4, CBX4, ZBTB46, GATA4
